Gene lists read by software from the paper's tables and supplementary files (Rummagene). Names were converted to human gene symbols, whatever the organism studied; row order is not kept.

Genes (5): TP53 NOTCH1 PDGFRA SMARCB1 HRAS
Column: ol-13-06-4627.nxml--Gene_ID
Caption: the novel mutations were identified in the cultured CTCs and the primary tumor tissues (**Table IV**)  Comparison of Ion AmpliSeq Cancer Panel V2 between primary tumor tissue and cultured CTCs from patient AMC-15002 with breast cancerGene IDERBB4VHLFGFR3PDGFRAAPCCSF1RNOTCH1RETHRASATMFLT3TP53B, Cultured CTCsALKEGFRSTK11SMARCB1

Genes (16): STK11 RET ATM TP53 FLT3 CSF1R SMARCB1 ERBB4 EGFR FGFR3 PDGFRA HRAS ALK NOTCH1 VHL APC
Column: ol-13-06-4627.nxml--A_Primary_tumor_tissue

Paper: PMC5452992
